Paper: PMC10110581 (part 2 of 2)
Source: Rummagene, which extracts columns of genes from supplementary tables. Genes are given as human symbols even where the study used another organism, and not in the table's order.

Column: 41598_2023_33140_MOESM2_ESM.xlsx-Table_S1-Unnamed_23
Caption: Supplementary Information 2
Genes (64): ACAD8, ADH4, AGMAT, AHCYL2, AKR1B1, ALDH3A2, ALDH3B1, ALDH7A1, AOC1, ASMT, B3GAT2, CCNE1, CTH, CTSE, CYP11B1, CYP2C8, DGAT1, DLAT, ENPP7, ETS2, FGFBP1, G6PD, GAD2, GALNT2, GLUL, GSTM3, HEXA, HK3, HMOX2, HSP90AB1, INPP5J, KMT5B, LDHAL6B, LDLR, MGST1, MGST3, MSX2, MT-ATP6, MTAP, NADK, NME1, NME1-NME2, NRXN1, PIGA, PLA2G2D, PLA2G2F, PLA2G6, PSMA2, PSPH, PTGS2, PYGB, RFC1, RSAD2, SERPINB3, ST3GAL3, STT3B, TARS3, TIMD4, TLR3, UGT1A1, UGT2A3, UGT2B17, UPK1A, VIM

Column: 41598_2023_33140_MOESM2_ESM.xlsx-Table_S1-Unnamed_24
Caption: Supplementary Information 2
Genes (60): ACSM4, ADH4, AGXT, AK2, ALDH7A1, B3GALT2, B4GALT2, CCNE2, COL6A3, CTH, CYP2B6, CYP2C9, DEGS1, ECHS1, EXTL1, FMO3, GALNT3, GLYCTK, GOT1, GPLD1, GSTM2, HK1, HK2, HOXD1, HSD17B6, HSP90B1, IFI44, INPP5K, KLF5, KRT16, LARS1, LDHAL6B, MAN1A2, MAT2B, ME2, MEIS1, MGST3, MT-ATP8, NIT2, NME2, NNMT, OGDHL, PGM1, PLA2G12B, PLA2G2E, PLPP1, PYGM, RFC2, RTN1, SLAMF7, SUCLG1, SUV39H1, THBS4, TLR4, TOX3, TTLL7, UBE2D2, UGT1A3, UGT1A4, UGT2B11

Column: 41598_2023_33140_MOESM2_ESM.xlsx-Table_S1-Unnamed_25
Caption: Supplementary Information 2
Genes (58): ADH5, AK4, ALDH3B2, ALDH9A1, ALDOA, ALG10, ASH1L, ATP5PD, B3GALT1, CCNH, CNKSR2, CRMP1, DLD, EXTL2, FTCD, GAA, GALNT17, GOT1, GSTA3, GSTM5, HK1, HMGCS2, HSD17B7, IFNA2, LDHA, LPL, MAT2A, MLYCD, NME3, PC, PELO, PIGC, PKLR, PLA2G10, PLA2G12A, PLCH2, PLPP2, PPOX, PTGS1, PYCR1, PYGL, RFC3, RNF128, SARDH, SERPINB3, SGPP1, SLAMF6, SMAD6, SYNJ1, TGFBI, TKTL1, TLR5, UGT1A10, UGT2A3, UGT2B15, UGT2B17, VARS1, VBP1

Column: 41598_2023_33140_MOESM2_ESM.xlsx-Table_S1-Unnamed_26
Caption: Supplementary Information 2
Genes (57): ADH5, ALDH1B1, ALDH3A2, ALDH4A1, ALDH9A1, ALDOC, ALG11, AMDHD1, AMT, ASS1, CDC14A, CLIC4, CYP2A13, CYP2C19, DAB1, EHHADH, EXTL3, FTH1, GALNT1, GSTA1, GSTM1, HK3, IFNA1, KMO, LAP3, LDHA, LDHAL6A, LPCAT3, MARS1, MDH2, MTR, MYH9, MYLK, NDUFA2, NEU4, PARS2, PFKP, PLA2G2C, PLA2G4B, PLCD4, POLA2, POLR3C, POU5F1, RAB39B, RFC4, SDHA, SERPINB13, SETD1B, SLAMF1, SLC24A1, ST8SIA1, SUPT4H1, TLR6, UGT1A1, UGT1A8, UGT2A3, UGT2B11

Column: 41598_2023_33140_MOESM2_ESM.xlsx-Table_S1-Unnamed_27
Caption: Supplementary Information 2
Genes (51): ALDH18A1, ALDH3A2, ALDOB, ALG8, ASPA, CAD, CANT1, CBS, CDC14B, CHDH, CYP2C8, DDX60, DGKQ, DLAT, DOT1L, ENO1, FOXQ1, GALT, GLA, GPI, GSTA2, HEMK1, HMGCS1, IFITM1, IFNA13, ITPKA, KCNC1, MARS2, NDUFA3, PAFAH1B2, PCCB, PLA2G2A, PLA2G2F, POLR3G, RFC5, SERPINB4, SLAMF9, ST3GAL2, SUCLA2, SUCLG1, TLR7, UBE2N, UGT1A1, UGT1A3, UGT1A4, UGT1A7, UGT2A3, UGT2B10, UGT2B11, VEGFA, ZNF436

Column: 41598_2023_33140_MOESM2_ESM.xlsx-Table_S1-Unnamed_28
Caption: Supplementary Information 2
Genes (51): ACACB, ACER1, ACSL5, ADH1A, ALDH2, ALDH5A1, ALDH7A1, ALG2, ALOX12, AMPD1, CARS1, CBS, CDC16, CELSR1, CYP2C9, CYP3A7, ETNK2, GATA2, GKAP1, GNE, GSR, HIBCH, ID3, IFIH1, IFNA6, ITPA, ITPKB, KRT4, LCMT1, LYPD6, MAT1A, MDH1, MTMR7, NDUFA1, NSD2, PKM, PLA2G2D, POLR3F, RNASEH1, SAT1, SLAMF8, ST3GAL1, SUCLA2, TLR8, TNC, UGT1A1, UGT1A4, UGT2B15, UGT2B7, WARS2, ZNHIT1

Column: 41598_2023_33140_MOESM2_ESM.xlsx-Table_S1-Unnamed_29
Caption: Supplementary Information 2
Genes (51): ABCC3, ACOX1, ADH1A, AHCYL2, ALDH5A1, ALDH7A1, AMPD3, ASS1, B4GALT5, CD2, CDC20, CNTFR, CTH, CYP2C9, CYP3A7, DGKB, DLD, DPAGT1, EHHADH, FMO5, GATA3, GFUS, GOT2, GSS, GSTA4, HDC, HERC6, IARS1, IFNA21, ITPK1, LAPTM5, LPCAT2, MMUT, MYH11, NAGK, NAGS, NUDT2, PFKP, PLA2G1B, PLA2G4A, PLPP1, RNASEH2A, SPRR1A, SUCLG2, TLR9, TMEM170B, UGT1A1, UGT1A3, UGT1A6, UQCRQ, UROD

Column: 41598_2023_33140_MOESM2_ESM.xlsx-Table_S1-Unnamed_30
Caption: Supplementary Information 2
Genes (50): ACHE, AKR1B1, AMPD2, ASAH1, ASNS, BDH2, BPGM, C1GALT1C1, CD14, CD48, CDC23, CDIPT, CHIT1, CTH, CYP2C19, DAO, DGKG, EHHADH, EMX2, GPX7, GSTA4, HMGCS2, IDH3G, IFNA4, KRT6A, KSR2, LCMT2, NME1, OGDHL, PC, PDLIM1, PDLIM7, PIPOX, PLA2G5, PLD1, PPM1E, PRIM1, RFT1, RNASEH2B, RRM1, SAMD9, SUCLG2, TARS2, TLR10, UGT1A1, UGT1A10, UGT1A3, UGT1A5, UGT2B4, UQCRQ

Column: 41598_2023_33140_MOESM2_ESM.xlsx-Table_S1-Unnamed_31
Caption: Supplementary Information 2
Genes (47): ABCA12, ACACA, ACO2, AGR2, AKR1A1, AMD1, ATP6V1H, CD58, CDC25A, COX15, COX7A2, CYP26B1, CYP2A6, CYP2C19, DAO, DMGDH, DPM3, EHHADH, ELAVL4, GCDH, GLO1, GPX6, GSTM4, HERC5, HLA-A, IFNA8, INPP4B, LUM, MAT2A, NME4, OXCT2, PCK2, PLA2G12A, PLA2G12B, PLPP2, PML, PPAT, PRIM2, RNASEH2C, RRM2, SEPSECS, SETD1A, SORD, TRMT11, UAP1, UGT1A3, UGT1A8

Column: 41598_2023_33140_MOESM2_ESM.xlsx-Table_S1-Unnamed_32
Caption: Supplementary Information 2
Genes (45): ACSM2A, ACSS3, AEBP1, ALDH7A1, ASPA, ATP5F1D, B2M, CD226, CDC25B, CDK5R1, CLEC4A, COPS5, CYP2A7, CYP2C19, CYP2C8, DDOST, DGKA, DHRS9, GCDH, GCLC, GMPPA, GOT1, GRHL3, GSTM4, GUCY2D, HMBS, HMGCS1, IFNA5, LDHAL6B, MAOB, MPST, MTFMT, NME5, NSG1, PCK1, PLA2G4B, PLCE1, PLD2, RENBP, RPA1, SMPD1, SPRR3, STXBP5L, UGT1A10, UGT1A7

Column: 41598_2023_33140_MOESM2_ESM.xlsx-Table_S1-Unnamed_33
Caption: Supplementary Information 2
Genes (42): ACOX3, ACSM5, ALDH1B1, ALDH6A1, ANXA10, AOC1, B4GALT6, CDC25C, CHIA, CNIH1, COL3A1, CP, CYP2C8, DPYS, GPR137C, GSTK1, GSTM3, ICOS, IFNA7, KMT5C, LDHA, LDHAL6A, LHPP, MAOA, MGAT4B, NIPAL1, NME1, PARP9, PCCA, PFKP, PLA2G1B, PLPP3, POLD4, PTDSS2, RPA2, TAP1, TARS1, TYRP1, UGT1A10, UGT1A6, UGT1A8, VLDLR

Column: 41598_2023_33140_MOESM2_ESM.xlsx-Table_S1-Unnamed_34
Caption: Supplementary Information 2
Genes (40): ACACB, ACSL1, ALDH2, ALDH7A1, ALG6, ATIC, ATP6V0D2, CBR1, CDC26, CPS1, CYP2B6, DARS1, DCN, DGAT1, DNMT3L, DTX3L, DTYMK, GMPPB, GPX5, GSTM3, ICOSLG, IFNA14, INMT, L2HGDH, LIPC, MR1, NPL, OPHN1, PGM2L1, PIP5K1C, PLA2G2F, PSMA1, RALGAPA2, RPA3, SETD7, SPTLC2, TAT, TYMP, UGT1A7, UGT2A3

Column: 41598_2023_33140_MOESM2_ESM.xlsx-Table_S1-Unnamed_35
Caption: Supplementary Information 2
Genes (35): ACAA1, ACACA, AGL, ALDH3A1, ALDH7A1, CDC27, COX7A2L, CTPS1, CYP2B6, DGKI, DPYD, GSTM2, HARS2, HIBADH, IFNA16, KLRK1, LDB1, MAN2A2, MIF, NDUFS3, NID1, NME2, P4HA3, PCYT2, PIK3C3, RPA4, SAMD9L, SCNN1G, SPTLC1, TDO2, TXNDC12, UGP2, UGT1A4, UGT1A6, UGT1A8

Column: 41598_2023_33140_MOESM2_ESM.xlsx-Table_S1-Unnamed_36
Caption: Supplementary Information 2
Genes (33): ACAA1, AKR1A1, ALDH1B1, ANXA7, ATP5MC3, CBR3, CDS1, CPT2, DGUOK, DPYSL2, EARS2, ELANE, GALK2, GPX1, GSTM2, HAAO, IFNA10, LCLAT1, MAN1A1, MICA, NAA80, NSD3, PIK3C2B, PKLR, POLA1, PSTK, SEC14L1, SMPD3, SSBP1, UGT1A5, UGT1A7, UGT2A3, UMPS

Column: 41598_2023_33140_MOESM2_ESM.xlsx-Table_S1-Unnamed_37
Caption: Supplementary Information 2
Genes (30): AGPAT3, AKR1B1, ATP6V1C2, CPT1B, CYP2U1, EHMT1, ENTPD8, FBP2, GATM, GFUS, GPAT3, GPX2, HSD17B8, IFNA17, KDSR, KYNU, LAMA4, MAN2A1, MICB, OXCT2, PIK3C2G, PNMT, POLR3C, QARS1, SI, UCK2, UGT1A4, UGT1A6, UGT2A3, UGT2B17

Column: 41598_2023_33140_MOESM2_ESM.xlsx-Table_S1-Unnamed_38
Caption: Supplementary Information 2
Genes (29): AADAT, ACOX1, AGPAT4, AKR1C2, ALDH1A1, ALDH2, AR, ATP5MC2, CYP2A13, DCT, EARS2, GPX3, IFNB1, LDHAL6A, MGLL, MMUT, NME3, PFKM, PGM1, PIP4K2A, PLA2G1B, POLE2, RAET1E, SETDB1, ST6GAL1, TK1, UGT1A1, UGT2A1, UGT8

Column: 41598_2023_33140_MOESM2_ESM.xlsx-Table_S1-Unnamed_39
Caption: Supplementary Information 2
Genes (28): AADAT, AKR1C1, ASAH2, ATP5MC1, B4GALT3, CMAS, CYP3A7, ECI2, EPRS1, GBE1, GPAT4, IDH2, IFNE, LCMT1, LTA4H, MCCC2, OTC, PFKL, PGS1, PIK3C2A, PKM, POLD1, POLR3G, RAET1G, RETSAT, TK2, TPH2, UGT1A4

Column: 41598_2023_33140_MOESM2_ESM.xlsx-Table_S1-Unnamed_40
Caption: Supplementary Information 2
Genes (28): ACMSD, ACOT12, ALDH9A1, ALG5, ATP5PB, BCAT1, CRTAM, CYP1A1, ECI1, FARS2, GPX4, IFNW1, LDHC, LYPLA1, PGM3, POLD2, POLR3F, PRODH2, PTEN, PTGES, RDH12, SETD2, TPO, UGT1A1, UGT1A3, UGT1A9, UGT2B15, UPP1

Column: 41598_2023_33140_MOESM2_ESM.xlsx-Table_S1-Unnamed_41
Caption: Supplementary Information 2
Genes (25): ACSL3, ALDH3A2, ATP5F1E, AUH, B4GALT2, CADM1, CYP1B1, CYP3A7, G6PC2, GAPDH, GNPDA1, GPX5, GSTM5, IDH1, LRAT, MARS1, OAT, PIP4K2C, PLA2G1B, POLE, PRUNE1, SETDB2, TH, UGT1A3, UGT2A1

Column: 41598_2023_33140_MOESM2_ESM.xlsx-Table_S1-Unnamed_42
Caption: Supplementary Information 2
Genes (22): ACSL4, ADPRM, BCAT2, CAD, CKM, COX5A, CYP3A43, ENO3, FAH, GANC, GMPPA, GPX1, IL2, MGAT5B, MINPP1, OPLAH, PLOD3, PNPLA3, RDH11, STS, UGT1A10, UGT1A3

Column: 41598_2023_33140_MOESM2_ESM.xlsx-Table_S1-Unnamed_43
Caption: Supplementary Information 2
Genes (21): ACY1, ALG9, BCKDHA, CDIPT, CES1, CMPK2, CYP4A22, ENO2, G6PC1, GCLM, GPI, GSTM5, IL12A, IPPK, NSD1, PDE4B, PLPP1, TCIRG1, UGT1A5, UGT1A8, UGT2A1

Column: 41598_2023_33140_MOESM2_ESM.xlsx-Table_S1-Unnamed_44
Caption: Supplementary Information 2
Genes (21): CYP2A6, DGKQ, GGT6, GMPPB, GPX2, IL12B, MCCC1, MOGS, PDE4C, PGAM4, PIK3CA, PIPOX, PLPP2, POLR1E, SAT2, SRD5A2, UGP2, UGT1A10, UGT1A7, UGT1A9, UQCRHL

Column: 41598_2023_33140_MOESM2_ESM.xlsx-Table_S1-Unnamed_45
Caption: Supplementary Information 2
Genes (17): ADH7, AGPAT1, ALDH9A1, ANPEP, ATP4B, CDS2, CYP2A7, FUT8, GPX3, GSTA1, NAT2, NT5C1A, PDE3B, PGM1, PIK3CB, SRD5A1, UGT1A8

Column: 41598_2023_33140_MOESM2_ESM.xlsx-Table_S1-Unnamed_46
Caption: Supplementary Information 2
Genes (16): ADH6, AGPAT2, ALDH3A2, ATP6V1D, CYP3A43, CYP4A22, DGKB, GGT7, GPX4, MGAT1, PDE4A, PIK3CD, POLR3A, UGT1A6, UGT1A7, UGT2B10

Column: 41598_2023_33140_MOESM2_ESM.xlsx-Table_S1-Unnamed_47
Caption: Supplementary Information 2
Genes (15): ATP4A, CEL, CKMT1B, CYP4F3, CYP7B1, DCTD, DGKG, DHRS4, GSTA1, GSTA2, GSTO2, LDHB, NUDT2, PLCG1, UGT2B7

Column: 41598_2023_33140_MOESM2_ESM.xlsx-Table_S1-Unnamed_48
Caption: Supplementary Information 2
Genes (15): ALDH1A3, ALDH3A1, ATP5F1A, CYP1A1, GGT5, GMPR2, GPAT2, PLA2G4E, PLCG2, PLPP3, POLR2B, PYCR3, UGT1A6, UGT1A9, UGT2B4

Column: 41598_2023_33140_MOESM2_ESM.xlsx-Table_S1-Unnamed_49
Caption: Supplementary Information 2
Genes (16): AKR1D1, ALDH3B1, ATP5PF, CYP1A2, DGKA, G6PD, GAA, GAMT, LIPF, LTC4S, MAOB, PDE6C, PLCZ1, POLR2A, UCK1, UGT1A5

Column: 41598_2023_33140_MOESM2_ESM.xlsx-Table_S1-Unnamed_50
Caption: Supplementary Information 2
Genes (15): ADH7, ALDH3B2, ATP5ME, DCK, DGKI, GGT6, GPI, GSTA2, GSTK1, HSD17B12, ODC1, PDE6D, PI4KB, PRODH, UGT2B17

Column: 41598_2023_33140_MOESM2_ESM.xlsx-Table_S1-Unnamed_51
Caption: Supplementary Information 2
Genes (14): ADH6, AKR1C2, ALDH4A1, ALDH9A1, GGT7, MAOA, PDE4D, PHOSPHO1, PIK3CG, POLR2D, SDHA, UGT2B10, UGT2B15, UGT2B17

Column: 41598_2023_33140_MOESM2_ESM.xlsx-Table_S1-Unnamed_52
Caption: Supplementary Information 2
Genes (13): AKR1C1, ALDH3A2, AOX1, ATP6V1A, CKMT2, GGT5, INPP5E, LCLAT1, PDE6A, POLR2C, UGT2A1, UGT2B15, UGT2B7

Column: 41598_2023_33140_MOESM2_ESM.xlsx-Table_S1-Unnamed_53
Caption: Supplementary Information 2
Genes (12): ALDH1A2, ALDH3A1, ATP6V1E1, CYP1A1, GALM, HPGDS, OCRL, PRIM1, PYCR2, TAFAZZIN, UCK1, UGT2B4

Column: 41598_2023_33140_MOESM2_ESM.xlsx-Table_S1-Unnamed_54
Caption: Supplementary Information 2
Genes (12): ADH7, ALDOA, COXFA4L2, CYP3A43, GPAT3, ODC1, PI4KA, PLA2G2C, PRIM2, UGT1A5, UGT2B17, UPB1

Column: 41598_2023_33140_MOESM2_ESM.xlsx-Table_S1-Unnamed_55
Caption: Supplementary Information 2
Genes (10): AK5, ATP6V1B2, CYP1A2, DHRS4L2, DLD, GNPAT, GSTK1, PTGDS, TXNRD2, UGT2B15

Column: 41598_2023_33140_MOESM2_ESM.xlsx-Table_S1-Unnamed_56
Caption: Supplementary Information 2
Genes (9): ATP6V1B1, CMPK1, CYP1B1, CYP2A6, DLAT, GMPR, LPCAT4, PLA2G2D, RDH16

Column: 41598_2023_33140_MOESM2_ESM.xlsx-Table_S1-Unnamed_57
Caption: Supplementary Information 2
Genes (9): ADH6, ALDOB, ATP6V1C1, CYP2A7, NME5, PLA2G12A, PLA2G4E, POLR3K, UGT1A9

Column: 41598_2023_33140_MOESM2_ESM.xlsx-Table_S1-Unnamed_58
Caption: Supplementary Information 2
Genes (9): ADH7, ATP6V0C, G6PC2, GPAT4, PDE7B, RDH5, RRM2B, TBXAS1, UGT2A1

Column: 41598_2023_33140_MOESM2_ESM.xlsx-Table_S1-Unnamed_59
Caption: Supplementary Information 2
Genes (8): ALDH1A3, CHKA, COX10, CYP1A2, LDHA, PDE5A, PNP, UGT2B10

Column: 41598_2023_33140_MOESM2_ESM.xlsx-Table_S1-Unnamed_60
Caption: Supplementary Information 2
Genes (8): ADH6, ALDH3B1, COX8A, G6PC1, PLPP1, POLD4, POLR1B, UGT2B7

Column: 41598_2023_33140_MOESM2_ESM.xlsx-Table_S1-Unnamed_61
Caption: Supplementary Information 2
Genes (8): ALDH3B2, COX7C, GUCY1A2, PGM1, PLPP2, PNPLA4, UGT2A1, UPP2

Column: 41598_2023_33140_MOESM2_ESM.xlsx-Table_S1-Unnamed_62
Caption: Supplementary Information 2
Genes (8): ALDH1A3, CTPS2, CYP3A43, FHIT, GPI, LYPLA2, SDHD, UGT2B4

Column: 41598_2023_33140_MOESM2_ESM.xlsx-Table_S1-Unnamed_63
Caption: Supplementary Information 2
Genes (7): ADCY3, ALDH3B1, PLA2G2C, POLR2J2, SDHB, UGT1A9, UGT2B17

Column: 41598_2023_33140_MOESM2_ESM.xlsx-Table_S1-Unnamed_64
Caption: Supplementary Information 2
Genes (7): ADCY2, AGPAT1, ALDH3B2, CDA, DHDH, SDHC, UGT2B15

Column: 41598_2023_33140_MOESM2_ESM.xlsx-Table_S1-Unnamed_65
Caption: Supplementary Information 2
Genes (6): ADCY1, ATP6V1G3, CYP3A43, GSTO2, NT5M, PLA2G2D

Column: 41598_2023_33140_MOESM2_ESM.xlsx-Table_S1-Unnamed_66
Caption: Supplementary Information 2
Genes (6): COX7B, DUT, LPCAT2, POLA1, UGT1A9, UGT2B10

Column: 41598_2023_33140_MOESM2_ESM.xlsx-Table_S1-Unnamed_67
Caption: Supplementary Information 2
Genes (6): COX7A1, GSTO2, PDE3A, PLA2G12A, POLR3H, UGT2B7

Column: 41598_2023_33140_MOESM2_ESM.xlsx-Table_S1-Unnamed_68
Caption: Supplementary Information 2
Genes (6): AGPAT2, COX7A2, PDE2A, UCKL1, UGT2B10, UGT2B4

Column: 41598_2023_33140_MOESM2_ESM.xlsx-Table_S1-Unnamed_69
Caption: Supplementary Information 2
Genes (6): COX6C, PDE1C, PLD1, POLR2J3, UGT2B17, UGT2B7

Column: 41598_2023_33140_MOESM2_ESM.xlsx-Table_S1-Unnamed_70
Caption: Supplementary Information 2
Genes (6): ADSS1, CHKB, COX17, POLR1A, UGT2B15, UGT2B4

Column: 41598_2023_33140_MOESM2_ESM.xlsx-Table_S1-Unnamed_71
Caption: Supplementary Information 2
Genes (5): ADA, ATP5F1B, PISD, POLR3B, UGT2B17

Column: 41598_2023_33140_MOESM2_ESM.xlsx-Table_S1-Unnamed_72
Caption: Supplementary Information 2
Genes (5): COX6B1, ENTPD4, ENTPD8, PLD2, UGT2B15

Column: 41598_2023_33140_MOESM2_ESM.xlsx-Table_S2-Supplementary_Table_2_Gene_sets_of_cytotoxic_signature_and_exhaustion_score_of_T_cells
Caption: Supplementary Information 2
Genes (34): ARL4C, BIN2, CCND3, CD300A, CST7, CTSW, CX3CR1, EFHD2, EMP3, FCGR3A, FCRL6, FGFBP2, FGR, GNLY, GZMA, GZMB, IFNG, KLRD1, KLRF1, KLRG1, KLRK1, NKG7, PLAC8, PLEK, PRF1, RIPOR2, S1PR1, S1PR5, SAMD3, SORL1, SPON2, STK38, TGFBR3, TYROBP

Column: 41598_2023_33140_MOESM2_ESM.xlsx-Table_S2-Unnamed_1
Caption: Supplementary Information 2
Genes (162): ACTB, ACTG1, AGFG1, AKAP5, ALDOA, ANKRD10, APLP2, ARF6, ARID4B, ARL6IP5, ARNT, ARPC2, ARPC5L, ATP5F1B, B2M, CADM1, CALM2, CAPRIN1, CBLB, CCL3, CCL4L1, CCL4L2, CCND2, CD2, CD200, CD27, CD7, CD74, CD8A, CD8B, COTL1, CSDE1, CSF1, CTLA4, CXCL13, CXCR6, DDX3X, DDX5, DGKH, DUSP2, DUSP4, EDEM1, EID1, ENTPD1, ESYT1, ETNK1, ETV1, EWSR1, FABP5, FAM3C, FASLG, FCMR, FCRL3, FYN, GALNT1, GBP2, GFOD1, GNAS, GOLPH3, GPR174, H3-3B, HAVCR2, HLA-A, HLA-DMA, HLA-DPA1, HLA-DQB1, HLA-DRB1, HNRNPC, HNRNPK, HSPA1A, HSPA1B, HSPB1, ID3, IDH2, IFI16, IFNG, IGFLR1, IL2RG, IRAG2, IRF8, IRF9, ITGAE, ITK, ITM2A, KLRK1, LAG3, LDHA, LIMS1, LITAF, LSP1, LUC7L3, LYST, MATR3, MYO7A, NAB1, NBL1, NCOA3, NCOR2, NFATC1, NSUN2, OGA, OSBPL3, PAG1, PAM, PAPOLA, PCED1B, PDCD1, PDE7B, PDIA6, PGGHG, PHLDA1, PRF1, PRKCH, PSMB9, PTMS, PTPN11, PTPN6, PTPN7, PTPRCAP, RAB27A, RAPGEF6, RASSF5, RDH10, RGS2, RGS4, RNF149, RNF19A, ROCK1, SDF4, SEMA4A, SIRPG, SLA, SNAP47, SNX9, SPDYE5, SPRY2, SRGN, SRSF1, SRSF4, STAT1, STAT3, SYT11, TAP1, TBC1D4, TBL1XR1, TIGIT, TMBIM6, TNFRSF1B, TNFRSF9, TNS3, TOX, TOX2, TPI1, TRAF5, TRIM22, UBB, UBC, UBE2F, VCAM1, WARS1, ZC3H12C, ZDHHC6
